Source: Rummagene, which extracts columns of genes from supplementary tables. Genes are given as human symbols even where the study used another organism, and not in the table's order.

Genes (9): CDH1 CDH2 GAPDH SNAI1 SNAI2 TGFB1 TGFB2 ZEB1 ZEB2
Column: 12958_2025_1486_MOESM1_ESM.docx-1-Gene

Paper: PMC12625644
